Paper: PMC7934878
Source: Rummagene, which extracts columns of genes from supplementary tables. Genes are given as human symbols even where the study used another organism, and not in the table's order.

Column: jciinsight-6-143526-s093.xlsx-SupplTable2-Supplemental_Table_2_Stable_isotope_labeled_peptides_for_absolute_quantification
Caption: Supplemental Tables 1-5
Genes (5): LCAT CETP PLTP APOA1 APOE
